Paper: PMC4253710
Source: Rummagene, which extracts columns of genes from supplementary tables. Genes are given as human symbols even where the study used another organism, and not in the table's order.

Column: JDD2014-804616.nxml--Batch_code
Caption: models. Based on the R-value, the best fit model was selected as shown in **Table 4**  Mathematical modeling and release kinetics for formulations F1–F9(R 2)F1F2F3F4F5F6F7F8F9
Genes (7): F9, F3, F7, F2, F5, ATP5PF, F8
